Gene lists read by software from the paper's tables and supplementary files (Rummagene). Names were converted to human gene symbols, whatever the organism studied; row order is not kept.

Genes (99): PIH1D2 KIF7 NUDT15 GRIN1 CES1 SAMD7 PFDN5 H2BC9 HIGD1B SHISA3 FIMP1 ATP6V1G3 CISH FAM177A1 ZAN IFT46 FAM124B WASL MID2 HOXA3 CDNF ZFAND2A PPM1J ACTL6B CCDC110 WSB2 RRAGD EXOC3L1 OR2T2 LOXL2 POTEB3 TSSC4 GLT6D1 SUDS3 ZFTA ANKRD34C SNX14 TMEM38B DNAJC10 TMED10 CAMKK1 SLC5A7 UNK NETO2 PNMA8C SPAG11A THBD ADGRG7 TBK1 SESTD1 ADAMTS14 RSPO1 ABCC2 ISCA1 RFPL3 ACVRL1 TAS1R2 KCNK5 RMP64 LSM8 SPAG6 TCP11L2 MANEAL MPZ DUSP2 PPP1R9B MYF5 N4BP3 BCLAF1 SIRT4 CCIN IFRD1 C10orf53 SLC29A3 SEC14L5 DUOX1 B3GNT9 TIRAP EPDR1 PRKD2 RSPH10B2 NHP2 KRT79 RAMP3 KCP C2CD2L ACER1 SPMIP7 CFAP45 SRCAP ERICH4 SPNS3 DDX1 EFEMP1 BBC3 SDR39U1 KIF21B TOR3A AP3S2
Column: hoae014_supplementary_data.xlsx-table_S3-Supplementary_Table_S3_The_transcripts_more_66_and_less_129_abundant_in_EVs_secreted_from_aneuploid_embryos_compared_to_euploid

Genes (45): ATP6V1G3 TSSC4 ANKRD34C TBK1 DDX1 THBD PPP1R9B RAMP3 KRT79 WASL TMED10 SRCAP PPM1J PFDN5 KCNK5 UNK C2CD2L ISCA1 MID2 AP3S2 SUDS3 ACER1 LSM8 SESTD1 MYF5 TMEM38B SLC5A7 SPAG6 EPDR1 CES1 NHP2 NUDT15 EFEMP1 ACVRL1 CFAP45 ACTL6B SIRT4 PRKD2 LOXL2 DUOX1 TIRAP BBC3 GRIN1 SLC29A3 ABCC2
Column: hoae014_supplementary_data.xlsx-table_S4-Unnamed_2

Paper: PMC10980593
